Paper: PMC7617998
Gene lists read by software from the paper's tables and supplementary files (Rummagene). Names were converted to human gene symbols, whatever the organism studied; row order is not kept.

Column: EMS207696.nxml-Table_2-Gene; EMS207696-supplement-Supplementary_file.docx-1-Gene; EMS207696-supplement-Supplementary_file.docx-2-Gene; EMS207696-supplement-Supplementary_file.docx-3-Gene; EMS207696-supplement-Supplementary_file.docx-4-Gene
Genes (6): WFS1 APPL1 NEUROD1 RFX6 PDX1 HNF1A
